Source: Rummagene, which extracts columns of genes from supplementary tables. Genes are given as human symbols even where the study used another organism, and not in the table's order.

Genes (49): EYA1 CD2AP PTPRO COQ8B KIF14 COQ7 SLC9A3 BMP4 MMACHC LAMB2 SIX1 CEP41 EMP2 NR3C2 COL4A4 FREM2 CLCNKA ACE SLC34A1 PEX7 PODXL STK39 COL4A5 ACSF3 GATA3 TAT KLHL3 COL4A3 CTNS NOTCH2 MAGI2 THBD CLDN19 KIAA0586 BBS9 TBX18 PRKCA MAFB TMEM216 ENPP1 XPO5 ROBO2 AVPR2 CREBBP FGFR1 CLCNKB COQ9 PEX2 SLC4A1
Column: 41598_2021_92023_MOESM1_ESM.doc-5-GENE_NAME
Caption: whole-exome sequencing produced approximately 73,000 overall pass-on-target variants for all seven samples (Supplementary Table **S1**)  Supplementary Information

Paper: PMC8233304
